Source: Rummagene, which extracts columns of genes from supplementary tables. Genes are given as human symbols even where the study used another organism, and not in the table's order.

Genes (35): BCL6 CCR8 CD163 CD19 CD2 CD3D CD3E CD79A CD86 CD8A CD8B CTLA4 FOXP3 GATA3 GZMB HLA-DPA1 HLA-DPB1 HLA-DQB1 HLA-DRA IL13 IL17A IL21 KIR2DL1 KIR2DL3 KIR2DL4 KIR3DL1 KIR3DL2 KIR3DL3 LAG3 MS4A4A STAT1 STAT3 STAT4 STAT6 VSIG4
Column: ijmsv17p1610.nxml--Gene_marker
Caption: 6A, strong correlation was found in ESTIMATE score, stromal score and immune score (r=0.538, 0.**2**)  The association with immune cell markers and CXCL13 expression levelCD8ACD8BCD3DCD3ECD2CD19CD79ACD86CD115 (CSF1R)INOS (NOS2)COX2(PTGS2)CD163VSIG4MS4A4ACD66b (CEACAM8)CD11b (ITGAM)KIR2DL1KIR2DL3KIR2DL4KIR3DL1KIR3DL2KIR3DL3HLA-DPB1HLA-DQB1HLA-DRAHLA-DPA1T-bet (TBX21)STAT4STAT1IFN-γ (IFNG)GATA3STAT6IL13BCL6IL21STAT3IL17AFOXP3CCR8TGFβ (TGFB1)PD-1 (PDCD1)CTLA4LAG3GZMB

Paper: PMC7359384
